Paper: PMC7244564 (part 2 of 3)
Source: Rummagene, which extracts columns of genes from supplementary tables. Genes are given as human symbols even where the study used another organism, and not in the table's order.

Column: 41598_2020_65584_MOESM2_ESM.xlsx-TABLE_S5-Unnamed_6
Caption: Supplementary Dataset
Genes (1360): A1CF, AARS1, AATF, ABCE1, ABCF1, ABT1, ACAA2, ACAT1, ACIN1, ACO1, ACO2, ACTN4, ADAR, ADARB1, ADARB2, ADD1, ADD3, ADK, AFDN, AFF4, AFP, AHCYL2, AHNAK, AIMP1, AKAP1, AKAP17A, AKAP8, AKAP8L, ALDH18A1, ALDH6A1, ALDH7A1, ALDOA, ALDOC, ALG13, ALKBH5, ALYREF, ANK3, ANKHD1, ANKRD17, ANP32A, ANP32B, ANXA11, ANXA2, ANXA7, APEH, APEX1, API5, APOB, APOBEC3B, APOBEC3C, APOBEC3F, AQR, ARCN1, ARF1, ARHGEF1, ARHGEF2, ARL6IP4, ARPC1B, ASCC3, ASS1, ATP1A1, ATP2A2, ATP5F1B, ATXN2, ATXN2L, BAG4, BASP1, BAZ1B, BCCIP, BCLAF1, BICC1, BLTP2, BMS1, BOP1, BRD2, BRIX1, BST2, BTF3, BUD13, BUD23, BYSL, BZW1, BZW2, C11orf68, C14orf93, C19orf47, C1orf35, C1orf52, C2orf15, C4BPA, CACTIN, CACYBP, CADM1, CALD1, CALR, CAND1, CANX, CAPRIN1, CARHSP1, CASC3, CAST, CAT, CC2D1B, CCAR1, CCAR2, CCDC124, CCDC137, CCDC43, CCDC47, CCDC59, CCDC86, CCDC9, CCT2, CCT3, CCT4, CCT6A, CD44, CDC40, CDC42EP4, CDC5L, CDK11B, CDK13, CDKN2A, CDV3, CEBPZ, CELF1, CELF2, CEP43, CFAP20, CFAP65, CFL1, CGN, CHCHD1, CHCHD3, CHD2, CHD3, CHERP, CHGA, CHLSN, CHMP4B, CHTOP, CIRBP, CISD1, CISD2, CKAP4, CLASP2, CLK3, CLNS1A, CLTC, CMSS1, CNBP, CNDP2, CNN1, CNN2, CNN3, CNOT1, CNOT12, CNOT4, CNOT9, COA6, COL14A1, COPB1, COPG1, CORO1A, CPEB2, CPEB3, CPEB4, CPLX2, CPNE3, CPSF4, CPSF6, CPSF7, CRKL, CRNKL1, CRYAB, CS, CSDE1, CSE1L, CSNK1E, CSRP1, CSTB, CSTF1, CSTF2, CSTF2T, CSTF3, CTNNA1, CTNND1, CTTN, CWC15, CXXC5, CYCS, DAP3, DARS1, DARS2, DAZAP1, DBI, DBNL, DBR1, DBT, DCAF13, DCD, DCLRE1C, DCN, DCTN2, DDX1, DDX10, DDX17, DDX18, DDX19A, DDX21, DDX23, DDX24, DDX27, DDX28, DDX31, DDX39A, DDX39B, DDX3X, DDX41, DDX42, DDX43, DDX46, DDX47, DDX49, DDX5, DDX50, DDX51, DDX52, DDX54, DDX55, DDX56, DDX6, DDX60L, DEK, DHCR7, DHX15, DHX16, DHX29, DHX30, DHX33, DHX34, DHX36, DHX38, DHX57, DHX8, DHX9, DIAPH1, DIDO1, DIMT1, DKC1, DLAT, DLD, DMGDH, DNAJA1, DNAJB12, DNAJC1, DNAJC2, DNAJC21, DNM1, DNTTIP2, DRC9, DROSHA, DSP, DST, DUS3L, DUSP11, DUSP14, DUSP9, DUT, DYNC1H1, DYNC1I2, DYNC1LI1, DYNC2H1, DZIP3, EBNA1BP2, EBP, EDC4, EDF1, EEF1A1, EEF1G, EEF2, EFTUD2, EIF1, EIF1AX, EIF1B, EIF2AK2, EIF2D, EIF2S1, EIF2S2, EIF3A, EIF3B, EIF3C, EIF3D, EIF3E, EIF3G, EIF3H, EIF3I, EIF3J, EIF3L, EIF4A1, EIF4A2, EIF4A3, EIF4B, EIF4E, EIF4E2, EIF4ENIF1, EIF4G1, EIF4G2, EIF4G3, EIF4H, EIF5, EIF5A, EIF5B, ELAC2, ELAPOR1, ELAVL1, ELAVL2, ELAVL3, ELOF1, EMG1, EML4, ENO1, ENSA, EPB41, EPB41L2, EPPK1, EPRS1, EPS8L3, ERAL1, ERH, ERI3, ERP29, ESF1, ESRP2, ETF1, EWSR1, EXOSC10, EXOSC2, EXOSC6, EXOSC9, EZR, F11R, FADS2, FAM120A, FAM120C, FAM133B, FAM32A, FAM50A, FARSA, FARSB, FASN, FASTKD1, FASTKD2, FASTKD3, FASTKD4, FASTKD5, FAU, FBL, FBN1, FBRSL1, FCF1, FDPS, FEN1, FIP1L1, FKBP1A, FKBP2, FKBP3, FKBP4, FLNA, FLNB, FLYWCH2, FMR1, FN1, FNDC3A, FNDC3B, FRG1, FSAF1, FSCN1, FTSJ3, FUBP1, FUBP3, FUS, FXR1, FXR2, FYTTD1, G3BP1, G3BP2, GANAB, GAR1, GAS2, GCN1, GDI2, GEMIN5, GFM1, GGCT, GIGYF2, GLRX3, GMPR2, GNE, GNL2, GNL3, GNL3L, GOLGA4, GOLGB1, GOT2, GP2, GPATCH8, GPR161, GRB2, GRN, GRSF1, GRWD1, GSPT1, GSPT2, GSTP1, GTF2E2, GTF2F1, GTPBP1, GTPBP10, GTPBP4, H1-0, H1-10, H1-2, H1-3, H1-4, H1-5, H4C1, HABP4, HADH, HADHB, HARS2, HDAC2, HDGF, HDLBP, HEATR1, HEATR6, HELZ, HELZ2, HERC5, HIBADH, HLA-A, HLTF, HMGA1, HMGB1, HMGB2, HMGB3, HMGN2, HMGN5, HNRNPA0, HNRNPA1, HNRNPA1L2, HNRNPA2B1, HNRNPA3, HNRNPAB, HNRNPC, HNRNPCL1, HNRNPD, HNRNPDL, HNRNPF, HNRNPH1, HNRNPH2, HNRNPH3, HNRNPK, HNRNPL, HNRNPLL, HNRNPM, HNRNPR, HNRNPU, HNRNPUL1, HNRNPUL2, HOOK1, HOXB6, HSD17B10, HSP90AA1, HSP90AB1, HSP90B1, HSPA1A, HSPA1B, HSPA5, HSPA8, HSPA9, HSPB1, HSPD1, HSPE1, HTATSF1, HUWE1, IBA57, IDH1, IDH2, IFI16, IFIT2, IFIT5, IGF2BP1, IGF2BP2, IGF2BP3, ILF2, ILF3, IMMT, IMP3, IPO4, IPO5, IREB2, ISG20L2, ISY1, JUN, KCTD12, KDM5A, KHDRBS1, KHDRBS3, KHSRP, KIF1C, KMT2C, KNOP1, KPNA2, KPNB1, KRI1, KRR1, KRT18, KTN1, KYAT3, LAMA2, LARP1, LARP1B, LARP4, LARP4B, LARP7, LAS1L, LASP1, LBR, LDHA, LDHB, LEPR, LGALS1, LGALS3, LIMA1, LIN28B, LIN7C, LLPH, LMF2, LMNA, LOC102724594, LRP1, LRPPRC, LRRC47, LRRC59, LSM1, LSM14A, LSM14B, LSM2, LSM3, LSM4, LSM6, LSM8, LTA4H, LUC7L, LUC7L2, LUC7L3, LYAR, MACF1, MACROH2A1, MAGOH, MAGOHB, MAK16, MANF, MAP1B, MAP2, MAP4, MAPRE1, MAPT, MARK2, MAT1A, MAT2A, MATR3, MAZ, MBNL1, MBNL2, MBNL3, MCAT, MCRIP2, MDC1, MDH1, MDH2, MECP2, MEPCE, METAP2, METTL16, METTL8, MEX3A, MEX3B, MEX3C, MEX3D, MFAP1, MGST1, MKI67, MKRN1, MKRN2, MKRN3, MMAA, MOV10, MPHOSPH10, MRM1, MRM3, MRPL1, MRPL10, MRPL11, MRPL13, MRPL14, MRPL15, MRPL16, MRPL19, MRPL2, MRPL20, MRPL21, MRPL22, MRPL24, MRPL27, MRPL28, MRPL3, MRPL32, MRPL34, MRPL37, MRPL39, MRPL4, MRPL40, MRPL41, MRPL42, MRPL43, MRPL44, MRPL51, MRPL54, MRPL57, MRPL9, MRPS10, MRPS11, MRPS12, MRPS14, MRPS15, MRPS18A, MRPS18C, MRPS21, MRPS23, MRPS24, MRPS26, MRPS28, MRPS30, MRPS31, MRPS35, MRPS5, MRPS7, MRPS9, MRTO4, MSI1, MSI2, MSN, MTCL1, MTDH, MTERF1, MTHFD1, MTHFSD, MTIF2, MTO1, MTPAP, MTREX, MTRF1, MYBBP1A, MYEF2, MYH14, MYH9, MYO18A, MYO5A, NAA15, NAA50, NAF1, NAP1L1, NAP1L4, NARS1, NAT10, NCBP1, NCBP2, NCBP3, NCOA5, NDRG1, NDRG2, NDRG4, NDUFS6, NDUFV3, NELFE, NFX1, NGDN, NGRN, NHP2, NIFK, NIP7, NKAP, NKRF, NKTR, NLRP11, NMD3, NME1, NMT1, NOA1, NOC2L, NOC3L, NOC4L, NOL10, NOL11, NOL12, NOL6, NOL7, NOL8, NOLC1, NOM1, NONO, NOP14, NOP16, NOP2, NOP53, NOP56, NOP58, NOP9, NOSIP, NOVA1, NOVA2, NPM1, NPM3, NQO1, NSA2, NSF, NSFL1C, NSRP1, NSUN2, NSUN5, NTPCR, NUCKS1, NUCLEOLIN, NUDT16L1, NUDT21, NUFIP2, NUP42, NUSAP1, NVL, NXF1, OASL, OGN, OLA1, OTUD4, P2RX7, P4HB, PA2G4, PABPC1, PABPC1L, PABPC4, PABPN1, PAFAH1B3, PAICS, PAIP1, PARK7, PARN, PARP1, PARP12, PATL1, PATZ1, PAWR, PC, PCBP1, PCBP2, PCBP3, PCBP4, PCDH20, PCDHGA9, PCNP, PCSK9, PDAP1, PDCD11, PDCD6IP, PDIA2, PDIA3, PDIA4, PDLIM5, PDS5A, PEBP1, PEF1, PEG10, PELP1, PES1, PFN1, PGRMC1, PHF10, PHF3, PHF5A, PHF6, PHGDH, PIN4, PKM, PKN2, PLA2G1B, PLEC, PMS1, PNISR, PNN, PNO1, PNPT1, POLDIP3, POLR1G, POLR2A, POLR2B, POLRMT, POP1, POP7, POU5F1, PPAN, PPHLN1, PPIA, PPIB, PPID, PPIE, PPIF, PPIG, PPIL4, PPP1CC, PPP1R10, PPRC1, PRDX1, PRDX3, PRKAR2A, PRKDC, PRKRA, PRMT1, PRP4K, PRPF3, PRPF31, PRPF38A, PRPF38B, PRPF40A, PRPF6, PRPF8, PRR3, PRRC2A, PRRC2B, PRRC2C, PSIP1, PSMA4, PSMB1, PSMC1, PSMC2, PSMD4, PSPC1, PTBP1, PTBP2, PTBP3, PTCD1, PTCD2, PTCD3, PTDSS1, PTMA, PTPN1, PTPN12, PTRH1, PUF60, PUM1, PUM2, PUM3, PURA, PURB, PURG, PUS1, PUS7, PWP2, PYM1, QKI, R3HDM1, R3HDM2, RACK1, RALY, RALYL, RAN, RANBP2, RARS2, RAVER1, RAVER2, RBBP5, RBBP6, RBFOX2, RBM10, RBM12, RBM12B, RBM14, RBM15, RBM15B, RBM19, RBM20, RBM22, RBM23, RBM24, RBM25, RBM26, RBM27, RBM28, RBM3, RBM33, RBM34, RBM38, RBM39, RBM4, RBM42, RBM45, RBM47, RBM4B, RBM5, RBM6, RBM7, RBM8A, RBMS1, RBMS2, RBMS3, RBMX, RBMX2, RBMXL1, RBPMS, RC3H1, RC3H2, RCC1L, RCC2, RDX, REPIN1, REXO4, RIDA, RIF1, RIMS1, RNF10, RNH1, RNPS1, ROCK2, ROR2, RP9, RPF1, RPF2, RPGR, RPL10, RPL10A, RPL11, RPL12, RPL13, RPL13A, RPL14, RPL15, RPL17, RPL18, RPL18A, RPL19, RPL21, RPL22, RPL23, RPL23A, RPL24, RPL26, RPL27, RPL27A, RPL28, RPL29, RPL3, RPL30, RPL31, RPL32, RPL35, RPL35A, RPL36, RPL36A, RPL37, RPL37A, RPL38, RPL4, RPL5, RPL6, RPL7, RPL7A, RPL7L1, RPL8, RPLP0, RPLP2, RPN1, RPP25, RPP25L, RPP30, RPRD1B, RPRD2, RPS10, RPS11, RPS12, RPS13, RPS14, RPS15, RPS15A, RPS16, RPS17, RPS18, RPS19, RPS19BP1, RPS2, RPS20, RPS21, RPS23, RPS24, RPS25, RPS26, RPS27, RPS27A, RPS27L, RPS28, RPS3, RPS3A, RPS4X, RPS5, RPS6, RPS7, RPS8, RPS9, RPSA, RPUSD2, RPUSD3, RPUSD4, RRBP1, RRP1, RRP12, RRP15, RRP1B, RRP36, RRP7A, RRP8, RRP9, RRS1, RSL1D1, RSL24D1, RSRC2, RTCA, RTCB, RTF1, RTN4, RTRAF, RWDD4, S100A16, S100A4, S100A9, SAFB, SAFB2, SAMD4A, SAMD4B, SAMSN1, SAP18, SAP30BP, SARNP, SARS2, SART1, SART3, SBDS, SCAF11, SCAF4, SCAF8, SCAMP2, SCAMP3, SCG3, SDAD1, SEC23IP, SEC31A, SEC61A1, SEC61B, SEC62, SEC63, SECISBP2, SECISBP2L, SEPTIN11, SEPTIN7, SERBP1, SERPINH1, SF1, SF3A1, SF3A2, SF3A3, SF3B1, SF3B2, SF3B4, SF3B6, SFPQ, SLBP, SLC16A3, SLC25A11, SLC25A48, SLC25A5, SLC3A2, SLIRP, SLTM, SMC1A, SMG1, SMNDC1, SND1, SNIP1, SNRNP200, SNRNP40, SNRNP70, SNRPA, SNRPA1, SNRPB, SNRPC, SNRPD1, SNRPD2, SNRPD3, SNRPF, SNRPG, SNTB1, SNTB2, SNU13, SNW1, SON, SORBS1, SORBS2, SPAG9, SPATS2, SPATS2L, SPEN, SPOUT1, SPTAN1, SPTBN1, SPTBN5, SRBD1, SREK1, SRFBP1, SRP14, SRP19, SRP54, SRP68, SRP72, SRPK1, SRPK2, SRPRA, SRPRB, SRRM1, SRRM2, SRRT, SRSF1, SRSF10, SRSF11, SRSF12, SRSF2, SRSF3, SRSF4, SRSF5, SRSF6, SRSF7, SRSF8, SRSF9, SSB, SSBP1, SSR1, SSRP1, ST13, STAU1, STAU2, STIP1, STK10, STRAP, STRBP, STX18, STX7, STXBP1, SUB1, SUCLG1, SUCO, SUGP1, SUGP2, SUMO1, SUMO2, SUPT16H, SUPT5H, SUPT6H, SUPV3L1, SURF6, SYF2, SYNCRIP, SYNE1, SYNE2, TACO1, TAF15, TAGLN, TAGLN2, TARDBP, TARS1, TASOR, TBCA, TBL2, TBL3, TCEA1, TCERG1, TCF20, TCOF1, TCP1, TDRD3, TECR, TEFM, TENT4B, TENT5A, TES, TFAM, TFB1M, TFB2M, TFRC, THRAP3, THUMPD1, TIA1, TIAL1, TKT, TLN1, TMA16, TMA7, TMED10, TMEM214, TMEM263, TMPO, TMSB4X, TNPO1, TNRC6A, TNRC6B, TNS1, TOP1, TOP2A, TOP3B, TPD52L2, TPR, TPT1, TPX2, TRA2A, TRA2B, TRAP1, TRIM25, TRIM28, TRIM56, TRIM71, TRIP6, TRMT1, TRMT10A, TRMT10C, TRMT1L, TRMT2A, TRMT6, TRNAU1AP, TRUB1, TRUB2, TSFM, TSLIG3A, TSLIG3B, TSNAX, TSR1, TUFM, TUT7, TWF2, TXN, TXNDC5, U2AF1, U2AF2, U2SURP, UBA1, UBAP2, UBAP2L, UBC, UBE2I, UBE2L3, UBE2M, UBE2N, UBE2O, UBFD1, UBQLN1, UBTF, UCHL5, UNK, UPF1, UPF3B, URB1, URB2, USO1, USP10, USP36, USP42, UTP11, UTP14A, UTP15, UTP18, UTP20, UTP23, UTP25, UTP3, UTP4, VCP, VIL1, VIM, WBP11, WDR3, WDR33, WDR36, WDR43, WDR46, WDR6, WDR75, XIRP1, XPO5, XRCC5, XRCC6, XRN1, XRN2, YAP1, YARS1, YARS2, YBX1, YBX2, YBX3, YLPM1, YTHDC1, YTHDC2, YTHDF1, YTHDF2, YTHDF3, YWHAB, YWHAE, YWHAG, YWHAZ, ZC3H10, ZC3H11A, ZC3H13, ZC3H14, ZC3H15, ZC3H18, ZC3H4, ZC3H7A, ZC3H7B, ZC3H8, ZC3HAV1, ZCCHC17, ZCCHC24, ZCCHC3, ZCCHC7, ZCCHC8, ZCCHC9, ZCRB1, ZFC3H1, ZFP36, ZFP36L1, ZFP36L2, ZFR, ZMAT3, ZNF106, ZNF207, ZNF326, ZNF346, ZNF385A, ZNF579, ZNF598, ZNF622, ZNF638, ZNF768, ZNFX1, ZRANB2, ZYX

Column: 41598_2020_65584_MOESM2_ESM.xlsx-TABLE_S8-Supplementary_Table_8_Number_of_genomic_alterations_in_1066_patients_per_protein_set_according_to_the_Pan-Cancer_Atlas
Caption: Supplementary Dataset
Genes (143): ABL1, AKT1, AKT3, AP1S1, AR, ARID1A, ATM, ATR, BARD1, BCL2, BLM, BRCA1, BRCA2, BRIP1, BUB1B, CARM1, CASP8, CCND1, CCNK, CDC42, CDH1, CDH2, CDK2, CDK4, CDKN1B, CDKN2A, CHD4, CHEK2, CREBBP, CTCF, CTNNB1, CXCL8, CYP2D6, EGF, EGFR, EP300, EPCAM, ERBB2, ERBB3, ERCC1, ERCC2, ESR1, FCGR2A, FCGR3A, FGF3, FGF4, FGFR1, FGFR2, FOS, FOXA1, FYN, GATA3, GJB2, GNL3, GRB2, GSTP1, HCFC2, HMGB1, IGF1, IL6, INPP4B, INS, IRF1, IRS1, JAK2, JUN, KAT2B, KRAS, LARP7, LCK, MAP2K4, MAP3K1, MAPK1, MAPK14, MAPK8, MAX, MDM4, MED1, MLH1, MORC4, MRE11, NBN, NCOA2, NCOA6, NCOR1, NF1, NF2, NFKB1, NIPBL, NOTCH1, NOTCH2, NQO2, PALB2, PDPK1, PERP, PIGB, PIK3CA, PIK3CB, PIK3R1, PIK3R2, PIK3R3, PLCG1, PMS2, POLE, PPARA, PPP2R1A, PPP2R5D, PTEN, PTPN11, RAC1, RAC3, RAD51, RAD51C, RB1, RBBP8, RECQL, RELA, RNF43, RNF8, RPA1, RPA3, RPL5, RRM1, SERPINE1, SF3B1, SMARCB1, SMARCE1, SOD2, SPOP, SRC, STAT3, TGFB1, TNFRSF11B, TOP2A, TOP3A, TP53, TUBB1, UROD, VEGFA, WWTR1, XRCC1, YAP1, ZC3H13

Column: 41598_2020_65584_MOESM2_ESM.xlsx-TABLE_S8-Unnamed_2
Caption: Supplementary Dataset
Genes (231): AAAS, AANAT, ABCD3, ABHD5, ACAA1, AIRE, ALDH3A2, ALOX5, AMH, AMHR2, ANO6, ANOS1, AP3B1, APBB2, ARL13B, ARX, ASCL1, ATP13A2, ATP7B, AVP, B3GLCT, B4GALT7, BAAT, BAG3, BBS1, BBS10, BBS12, BBS2, BBS4, BBS5, BBS7, BBS9, BCS1L, BEAN1, BEST1, BLOC1S3, BSND, C1GALT1C1, CACNB2, CC2D2A, CCBE1, CCNQ, CD46, CD96, CFH, CHAT, CHRND, CHRNE, CHST14, CISD2, CLCF1, CLCNKA, CLCNKB, CLRN1, CNNM4, COL11A2, COL18A1, COL4A4, COL4A5, COL5A2, CRLF1, CTSC, DCAF17, DDX11, DGUOK, DHCR7, DHODH, DLX3, EDN3, EHMT1, EPHX1, ERCC8, ESCO2, EVC, EYA1, FAM20C, FBN1, FGD1, FLNB, FLVCR2, FOXC2, FOXG1, FRAS1, FST, FTL, GDF6, GDNF, GLE1, GLUD1, GP1BA, GP1BB, GP9, GPD1L, HCN4, HMX1, HPRT1, HPS1, HPS3, HPS4, HPS5, HPS6, HYLS1, IQCB1, KCNA1, KCNE1, KCNE2, KCNE3, KCNH2, KCNJ1, KCNJ10, KCNJ2, KCNQ1, KIFBP, LIG4, LMX1B, LPIN2, LRP4, LYST, MAOA, MBTPS2, MECP2, MGP, MID1, MKKS, MKS1, MLPH, MPV17, MUSK, MYO7A, NDN, NDUFA2, NDUFS3, NDUFS4, NDUFS7, NDUFS8, NDUFV1, NECTIN1, NECTIN4, NHS, NLRP12, NPHS1, NPHS2, NR2E3, NSDHL, OBSL1, PER2, PEX1, PEX10, PEX13, PEX14, PEX16, PEX19, PEX2, PEX3, PIP5K1C, PITX2, PKP1, PLOD1, PLOD2, POLR1C, POLR1D, POR, PQBP1, PRKAG2, PROK2, RAB23, RAB27A, RAB3GAP1, RAB3GAP2, RAC2, RAI1, RAPSN, RBM28, RBM8A, RFX5, RFXAP, RNASEH2A, RNASEH2B, RNASEH2C, RNF135, RPGRIP1L, SCARB2, SCN3B, SCN4B, SCNN1B, SCNN1G, SH3PXD2B, SHANK3, SHOC2, SHROOM4, SIL1, SIX5, SLC12A3, SLC16A2, SLC19A2, SLC25A15, SLC26A4, SLC27A4, SLC2A10, SLC39A13, SLC6A8, SNAP29, SNRPN, SNTA1, SOX10, SOX18, SPART, SPINK5, SPRED1, ST3GAL5, SUCLA2, SUCLG1, SURF1, TAP2, TAPBP, TBCE, TBX1, TBX15, TBX4, TCOF1, TFAP2B, TH, TMEM67, TREX1, TSPYL1, TYMP, USH1C, USH1G, WDPCP, WFS1, XK

Column: 41598_2020_65584_MOESM2_ESM.xlsx-TABLE_S8-Unnamed_4
Caption: Supplementary Dataset
Genes (591): AARS1, AATF, ABCC2, ABCC9, ABHD8, ACP5, ACSM5, ACTL6A, ACTR1B, ACY1, ADAMTS17, ADGRF5, AGAP6, AHSP, AK6, AKT3, ALDOC, ALG10B, AMZ2, ANAPC5, ANKRD30B, AOAH, AP1S3, APLNR, APMAP, ARHGEF18, ARID2, ARIH1, ARL2, ASH2L, ATF1, ATP5PF, ATP6V1G3, AURKA, AURKB, B2M, BAIAP2, BARHL2, BCCIP, BCL10, BECN1, BIRC5, BLCAP, BPIFC, BRAF, BRD4, BUD23, CACYBP, CALCRL, CALN1, CAPN8, CAPZA3, CARD16, CASP2, CASP7, CASP8, CCDC77, CCDC93, CCKAR, CCNB3, CCP110, CD14, CD69, CDC14B, CDC23, CDC37, CDC42EP5, CDC45, CDC7, CDC73, CDCA2, CDK11B, CDK20, CDK3, CDK7, CDK9, CDYL, CELF5, CENPF, CENPQ, CENPW, CETN1, CFAP92, CHCHD4, CHCHD7, CHMP7, CHST15, CLPSL2, CMC4, COG8, COPB2, COQ9, CORO1C, CPSF7, CRCP, CRKL, CRMP1, CRTC1, CRTC3, CSNK2B, CST4, CTCF, CTDP1, CTDSP2, CTNNA1, CUL5, CUX1, CWC22, CYP2A7, CYP4F11, CYTH1, CYTH3, DAB1, DDX20, DDX49, DEFA4, DEFB108B, DEK, DHX15, DHX38, DNAJB8, DNASE1L3, DOC2A, DOHH, DTYMK, DUT, DYNLL1, DYRK1A, ECHDC3, EIF1AX, EIF2B2, EIF2B5, EIF3D, EIF3E, EIF3L, EIF4A3, EIF5, EIF5A2, EIF5AL1, ELOF1, ELOVL6, ELP1, ELP2, ELP4, ELP6, EPHA3, EQTN, ERBIN, ETV1, EXOSC2, EXOSC7, F10, FAM111A, FAM216B, FAM47C, FAM9A, FBXO47, FCGR2A, FGF4, FGG, FIP1L1, FLCN, FNTB, FOXM1, FOXO3, FSHB, GABPA, GATAD1, GFRA2, GINS3, GNA11, GNAT2, GNL2, GNPTAB, GNRH1, GPN1, GRSF1, GSTT2, H1-1, HAUS3, HAUS7, HAUS8, HCFC1, HLA-F, HNRNPAB, HNRNPC, HNRNPU, HOXA4, HOXC11, HSPA5, IARS1, IFIT3, IFNA8, IGFL2, IL17C, IL33, IMP4, IMPA1, INCENP, INO80C, INPP4B, INTS6, IRAK3, ITPR3, JAK1, JAK2, KAT5, KCNK5, KCNRG, KIF12, KIF1B, KIF23, KPNB1, KRT37, KRTAP23-1, KRTAP24-1, KRTAP5-1, LAMB1, LAMTOR5, LARP1, LARS1, LCE1A, LEF1, LIMA1, LIMD1, LMLN, LOC102724594, LRR1, LSM2, LSM5, LTK, LUZP4, LYPD1, MAD2L1, MAGEC3, MAP7D3, MAPK8, MAPK8IP3, MAS1L, MAT2B, MAU2, MCM10, MCM2, MED12, MED13L, MED14, MED17, MED19, MED22, MED23, MED24, MED30, METTL14, MFAP1, MICAL2, MIPOL1, MITF, MLF1, MMP14, MMP26, MPG, MRPL14, MRPL27, MRTO4, MS4A3, MT1B, MT1G, MYBL2, MYH1, MYH9, MYL5, MYO1B, MZT1, NAPB, NBPF9, NCBP1, NCKAP1, NDUFA8, NDUFAF5, NEK2, NELFCD, NFYB, NFYC, NIP7, NIPBL, NKX6-3, NME1, NME2, NMT1, NOTCH4, NPAS4, NPM1, NR2C1, NR2F6, NSL1, NSUN6, NUDT5, NXT1, OCLN, ODAD3, OIP5, OPCML, OR10H3, OR2A12, OR2T3, OR2T35, OR51I1, OR51Q1, OR52I2, ORM1, OSBPL10, OTC, OTOA, OTUD6A, OTX2, PAGE2, PARD3, PCDHB7, PCNA, PDK1, PELO, PES1, PHB2, PHF1, PIGB, PKD2, PLAC8L1, PLCB4, PLEKHG4B, PLK1, PMPCA, POLE, POLE2, POLR2C, POLR2D, POLR2E, POLR2K, POLR3A, POLR3F, POLR3H, POU2F1, PPARD, PPIL2, PPIP5K2, PPP1CB, PPP1R2, PPP2CA, PPWD1, PREX1, PRIM1, PRMT2, PRMT5, PRPF19, PRPF38B, PRPF40A, PRSS23, PSMA3, PSMA5, PSMB3, PSMB5, PSMC4, PSORS1C1, PSTPIP2, PTBP3, PTF1A, PTPMT1, PTPN18, PTPRK, QKI, RAB21, RAB41, RACK1, RAD1, RAD52, RAET1L, RASL11A, RBBP8, RBM14, RBM17, RBM18, RBM22, RBM25, RC3H1, RFK, RFPL4B, RFX8, RGS14, RIGI, RIOK2, RNF20, RNF220, RNF39, RNPS1, RPA2, RPA3, RPAP2, RPL12, RPL13, RPL13A, RPL15, RPL18, RPL18A, RPL19, RPL21, RPL22L1, RPL24, RPL3, RPL32, RPL34, RPL35A, RPL38, RPL4, RPL7, RPL7A, RPRD2, RPS12, RPS15A, RPS18, RPS19, RPS2, RPS20, RPS24, RPS27, RPS29, RPS3A, RPS4X, RPSA, RPTOR, RRAGA, RRM1, RRM2, RRP36, RRP9, RRS1, RSL24D1, RTF1, RUVBL1, S100G, SACM1L, SAMD15, SART3, SBK2, SCAMP2, SCD, SCMH1, SDHA, SEC61A1, SEMA3C, SETD6, SETD9, SF1, SF3B1, SHLD1, SKA3, SLBP, SLC24A4, SLC44A4, SLC4A10, SLURP1, SLX4, SMARCA5, SMARCB1, SMC2, SMC3, SMC5, SMN1, SMOC2, SMPDL3A, SNRPD1, SNRPD3, SNRPE, SNRPG, SOAT2, SP1, SPATA2, SPC24, SPCS2, SRP19, SRP54, SRP9, ST18, ST8SIA6, STAM, STAT1, STAT4, STK38, STX12, STXBP1, SUGP2, SULT1A1, SULT1A3, SULT1A4, SUPT4H1, SUPT5H, SUPT6H, SV2B, SYTL2, TAF1, TAF1L, TAF8, TASOR2, TBC1D15, TBCA, TBP, TCEAL7, TCEANC, TCP1, TESC, TEX35, TGFA, THOC3, TIMM13, TJAP1, TLK1, TLR10, TLR5, TMEM134, TMEM209, TMEM230, TNFSF9, TNIK, TOMM20, TONSL, TOP2A, TOPAZ1, TP53RK, TP53TG5, TPD52L2, TRAK1, TRAPPC11, TRAPPC4, TRMT112, TSPAN12, TSPAN13, TSR1, TSTD2, TTC8, TTPAL, TUBA1C, TUBB2B, TUBE1, TWF1, TXNL4A, U2AF1, U2SURP, UBA1, UBA2, UBE2K, UBN2, UBR4, UBTD1, UCKL1, UNC5CL, UNC79, USP10, USP31, USP4, VCP, VPS25, VPS26C, VPS8, VTN, WAC, WDR4, WDR70, WWTR1, XRCC6, XYLB, ZBED11, ZBED4, ZC3H12C, ZC3H7B, ZCCHC10, ZCCHC9, ZFHX3, ZNF106, ZNF146, ZNF253, ZNF280C, ZNF415, ZNF430, ZNF461, ZNF519, ZNF561, ZNF566, ZNF573, ZNF716, ZNF728, ZNF770, ZNF850, ZSCAN18

Column: 41598_2020_65584_MOESM2_ESM.xlsx-TABLE_S8-Unnamed_6
Caption: Supplementary Dataset
Genes (611): A3GALT2, AAAS, ABT1, ACAD9, ACSBG2, ACTC1, ACTG1, ADM5, ADO, AGO4, AGXT, AIDA, ALB, ALDH7A1, ALG11, ALG2, ANAPC2, ANAPC4, ANG, ANKLE2, ANP32E, AP2S1, AP5B1, APCS, APH1A, APOBEC2, APOE, APOL6, APOO, AQP3, ARFGEF1, ARHGAP11B, ARHGAP21, ARMC7, ASB16, ASPDH, ATF4, ATL2, ATP11B, ATP2A1, ATP6V0C, ATP6V0E1, ATP6V1G1, ATRAID, ATXN2L, ATXN7L2, AVEN, AVPR2, B3GALT4, B3GAT3, BAIAP3, BANK1, BCL2L12, BCORL1, BMP8A, BPTF, BRMS1L, BUD31, C2CD4A, CA12, CA9, CALHM2, CALR, CAPN11, CATSPERG, CCDC28A, CCL24, CCL25, CCL27, CCNA2, CCNDBP1, CCNE1, CCRL2, CCT4, CD4, CD58, CDC20, CDCA8, CDCP2, CDHR1, CDIPT, CDKN2AIP, CENATAC, CENPH, CENPI, CENPN, CEP95, CERS2, CFDP1, CHP2, CILP, CKMT1A, CLDN22, CMTM6, CNP, CNTD1, COCH, COL17A1, COL18A1, COL23A1, COL25A1, COL5A1, COLEC12, COMTD1, COPZ1, COQ4, COX20, CPSF4, CPXM2, CR2, CTBP1, CWC15, CXCL1, CXCR6, CXXC1, CYB5D1, CYP4F2, DAAM2, DAD1, DARS1, DBN1, DBR1, DCTN5, DDX56, DHH, DNAJB6, DNTTIP2, DOK7, DPAGT1, DPM2, DSC2, DSG2, DTNBP1, DYNC1I2, E2F1, EBI3, EEA1, EEF1B2, EEF2, EIF2B1, EIF2S1, EIF2S2, EIF2S3, EIF3B, EIF4H, EIF6, ELAVL1, ELMO3, ELP3, ELP5, EPS15L1, ERH, ERMP1, ESD, EVPL, EXOG, EXOSC6, FADD, FAM222B, FAM50A, FAM53B, FAM86B1, FARSA, FARSB, FAXDC2, FBL, FCGR1A, FCHO2, FICD, FNTA, FOXQ1, FPGS, FPR3, FSD1, FTMT, FUT1, FZD4, GAB2, GAPDH, GAST, GCN1, GEMIN5, GINS1, GLIPR1L2, GMIP, GMPPB, GNB3, GOLGA6L4, GPBP1L1, GPN3, GPR162, GPR52, GPRC5D, GPSM3, GPX8, GSS, GSTA5, GSTCD, GTF2H5, GTPBP3, GUCA1A, H2AC11, H2AC14, H2AC6, H2AZ1, H2AZ2, H2BC12, H2BC17, HAUS4, HCFC1R1, HCLS1, HEATR1, HECTD2, HGSNAT, HHEX, HINFP, HIVEP1, HLA-A, HMGN2, HOXB3, HSD17B13, HSPE1, HYOU1, IBA57, ICAM1, IDI1, IDNK, IFNA16, IFNGR2, IGHMBP2, ILRUN, IRF2, ITGA2B, ITGB1, KANSL1, KANSL1L, KANSL2, KATNA1, KCNC4, KCNH2, KCNMA1, KCTD20, KHDRBS1, KHNYN, KIF11, KIF20B, KISS1, KLF2, KLRG1, KPNA1, KRT6C, KRTAP19-6, KRTCAP2, LAD1, LAIR1, LANCL3, LBR, LDLRAD3, LILRA1, LILRA3, LILRB5, LINGO3, LMBR1L, LONP1, LRFN3, LRRCC1, LRRTM4, LRTM2, LSM11, LUC7L, LY6G6C, LYRM1, LYRM9, MADCAM1, MAP3K5, MAP4K2, MBTPS2, MCCD1, MED16, MED25, MGST3, MLANA, MLEC, MLYCD, MPLKIP, MSN, MUC1, MYC, MYF6, NAA30, NANS, NAPG, NAT14, NCAPG, NCBP2, NDOR1, NELFB, NELFE, NFIC, NHLRC2, NHLRC3, NHLRC4, NID2, NLGN3, NMD3, NOP53, NOP56, NOP58, NR4A3, NRF1, NSF, NTNG1, NUDT1, NUDT10, NUDT21, NUDT8, NUP54, NUP93, OBSCN, ODC1, OR10G8, OR1J1, OR2J2, OR5A2, OR5AR1, OR5C1, OR6B3, OR7A17, OS9, PAICS, PAM16, PAN2, PARD6A, PDCD10, PDHA2, PDPN, PDPR, PEF1, PGD, PHAX, PHF5A, PHLDA2, PICALM, PLA2G4B, PLAC8, PLD3, PLIN1, PMAIP1, PODN, POLR1F, POLR2I, POLR2L, POMP, POP5, PORCN, POU1F1, PPP1R10, PPP1R8, PPP2R3A, PPP4C, PPP4R1, PRAP1, PRDX1, PRELID1, PRG2, PROM2, PRPF4, PRSS36, PRTN3, PSMA6, PSMA7, PSMB2, PSMB4, PSMB7, PSMC2, PSMC6, PSMD14, PSMD7, PSMG4, PTGER1, PTK7, PTMA, PTPRCAP, PTX3, PUF60, QPRT, RAB11FIP4, RAB44, RAB5A, RAD21, RAG2, RALGDS, RAN, RANGAP1, RARG, RBBP5, RBIS, RBM42, RBMX, RECQL4, RELN, RFT1, RGP1, RHBDD3, RHEBL1, RIPK1, RIPPLY1, RNF135, RNF146, RNLS, RO60, ROM1, RORC, RPL10, RPL10A, RPL23, RPL23A, RPL30, RPL36, RPL36A, RPL37A, RPL6, RPL7L1, RPL8, RPL9, RPLP0, RPLP1, RPP21, RPP25L, RPP38, RPS10, RPS11, RPS13, RPS16, RPS23, RPS25, RPS26, RPS28, RPS8, RPS9, RRP12, RUNX1T1, SAMD4B, SEC11A, SEC11C, SEMA6B, SF3B4, SFPQ, SFTPA2, SGCD, SGMS1, SGSH, SH2D7, SHISA4, SHOC2, SIGLEC7, SIGMAR1, SIRT3, SLC16A7, SLC19A1, SLC1A5, SLC1A7, SLC23A3, SLC25A51, SLC2A3, SLC35E3, SLC36A3, SLC4A1AP, SLC4A7, SLC5A9, SLC7A6OS, SMC6, SMG1, SMIM29, SNRPD2, SNRPF, SOX10, SOX8, SPAG1, SPDEF, SPDYE3, SPDYE5, SPPL2C, SPRED1, SPRY4, SQLE, SQSTM1, SRI, SRL, SRP14, SRPK1, SRPRA, SRSF2, SRSF3, SS18L2, STAP1, STK11IP, STK32A, STK40, STX17, STXBP3, STYXL1, SULT1E1, SUPT16H, SYMPK, SYVN1, TAF11, TAF3, TAF5, TAF7, TANC2, TAOK2, TAP1, TAP2, TAPBP, TAPBPL, TARS1, TBC1D23, TBXAS1, TCF24, TCHHL1, TDRD3, TEK, TET3, TEX30, TFRC, TGFB2, TGIF2LX, TIMP1, TINF2, TLE4, TM2D1, TM4SF1, TMC3, TMCO4, TMED5, TMEM119, TMEM14C, TMEM150C, TMEM151A, TMEM236, TMEM39A, TMEM50A, TMEM74, TMEM8B, TMSB10, TNRC6B, TOMM6, TOR1AIP1, TPO, TPRN, TPST2, TPTE, TRAF1, TRAF5, TRAIP, TRAPPC1, TRIM23, TRIM4, TSEN54, TSG101, TSLIG3B, TSNARE1, TSPAN19, TTC1, TTF2, TUBGCP4, TUBGCP6, TULP1, UBA52, UBL5, UFD1, UGT8, UNG, UPF1, UPP2, URB1, URI1, UVSSA, UXS1, VGF, VHL, VN1R1, VPS37D, WDR33, WDR74, WDR75, WNT5B, WWC2, XRCC4, YARS1, YY1, ZBTB9, ZC3H8, ZDHHC8, ZFP2, ZFP42, ZFR, ZFYVE28, ZKSCAN2, ZNF124, ZNF154, ZNF222, ZNF229, ZNF433, ZNF552, ZNF613, ZNF619, ZNF689, ZNF846, ZXDA

Column: 41598_2020_65584_MOESM2_ESM.xlsx-TABLE_S8-Unnamed_8
Caption: Supplementary Dataset
Genes (961): AAMP, ABCB1, ABI2, ABL1, ACE, ACE2, ACKR3, ACOT8, ACP5, ACTL6A, ACTN4, ACVR1C, ADAM10, ADAM12, ADAM15, ADAM17, ADAM23, ADAM28, ADAM9, ADAMTS18, ADGRF5, ADGRL3, ADIPOQ, ADORA2B, ADRB2, AFDN, AGR2, AGR3, AGT, AHR, AKR1C2, AKT1, AKT2, AKT3, ALCAM, ALDH1A1, ALDH1A3, ALDOA, ALYREF, AMACR, AMOT, ANGPT2, ANGPTL2, ANGPTL4, ANKRD12, ANO1, ANO9, ANTXR1, ANXA1, ANXA2, ANXA3, ANXA4, ANXA7, APBA2, APC, APMAP, APOBEC3G, AR, ARHGAP5, ARHGDIB, ARID1A, ARID4A, ARID4B, ARL6IP5, ASAP1, ASPN, ASS1, ATAD2, ATF3, ATG10, ATM, ATP5F1B, ATP6V1C1, AURKA, AURKB, AUTS2, AXIN2, AXL, B2M, B3GNT3, BAG2, BAIAP2, BAP1, BCAM, BCAR1, BCL2, BCL2L1, BCL9, BECN1, BIN1, BIRC2, BIRC5, BMAL1, BMI1, BMP1, BNIP3, BRAF, BRCA2, BRD7, BSG, BTG1, C1QA, CACUL1, CACYBP, CADM1, CALCA, CALU, CAPG, CAPNS1, CASP3, CASP8, CASS4, CBL, CBX4, CBX5, CCDC88C, CCL1, CCL14, CCL18, CCL19, CCL2, CCL21, CCL3, CCL7, CCL8, CCN2, CCN6, CCNB1, CCND1, CCND2, CCNG1, CCNG2, CCR9, CD109, CD14, CD164, CD22, CD274, CD276, CD44, CD80, CD81, CDC42, CDC73, CDCP1, CDH1, CDH11, CDH12, CDH13, CDH17, CDH2, CDK1, CDK4, CDK5RAP3, CDKN1B, CDKN2A, CEBPB, CENPW, CERS6, CETN1, CFTR, CHAF1B, CHEK1, CHEK2, CHFR, CHGA, CHRM3, CHRNA7, CITED1, CITED2, CLDN16, CLDN3, CLDN7, CLEC2A, CLEC4M, CLIC1, CLIC3, CLIP1, CLOCK, CLU, CMTM3, CNDP1, CNR1, COPS3, CORO1C, CPE, CPNE3, CRABP2, CREB5, CREM, CRIM1, CRIPTO, CRK, CRKL, CRMP1, CRP, CSE1L, CSNK2A1, CSNK2B, CTNNA1, CTNNA3, CTNNB1, CTNND1, CTNND2, CTSD, CTSH, CTSL, CUL1, CUX1, CX3CR1, CXADR, CXCL10, CXCL14, CXCL2, CXCL8, CXCR2, CYCS, CYLD, CYP19A1, CYP3A5, DAB2, DAB2IP, DACH1, DACH2, DDA1, DDB2, DDR2, DEK, DEPTOR, DHFR, DIAPH1, DICER1, DIRAS1, DIRAS3, DKK3, DKK4, DLC1, DLL4, DNAJA3, DNAJB4, DOCK1, DOCK4, DPP4, DROSHA, DSC3, DSG3, DUSP1, DVL2, E2F3, EBAG9, EDN1, EDNRA, EDNRB, EFNB2, EGF, EGFR, EGR1, EGR3, EIF1AX, EIF4EBP1, EIF5A2, ELAVL4, ELF1, ELF5, ELK3, ELMO1, EMP3, EMSY, ENO2, ENPP1, ENPP2, EP300, EPAS1, EPCAM, EPHA10, EPHA2, EPHA4, EPHA7, EPHB1, EPHB2, EPHB3, EPSTI1, ERBB2, ERBB3, ERBB4, ERCC1, ERG, ERP29, ESR1, ESR2, ETS1, ETS2, ETV1, ETV4, EVI5, EZH2, EZR, F3, FABP5, FAM120A, FANCD2, FASLG, FBLN5, FDFT1, FER, FERMT1, FERMT2, FERMT3, FGF1, FGFR1, FGFR2, FGFR3, FGL2, FHL2, FILIP1, FLI1, FLT1, FMNL2, FMNL3, FN1, FNDC3B, FOLH1, FOXA2, FOXF2, FOXJ1, FOXL1, FOXM1, FOXN3, FOXO1, FOXO3, FSTL1, FUBP1, FURIN, FXR1, FXYD5, FYN, FZD2, FZD7, GAB1, GADD45A, GAL3ST2, GALNT3, GAS1, GATA3, GATA4, GDF15, GDF2, GFRA1, GHR, GHRL, GJB2, GKN1, GMNN, GNA13, GNAI1, GNRH2, GOLPH3, GPAT3, GPC3, GPI, GPNMB, GPR68, GPR87, GRB2, GSTP1, H3-4, HBEGF, HDAC1, HDAC2, HES1, HIF1A, HK2, HMGB1, HMMR, HNRNPA1, HNRNPAB, HNRNPK, HOMER1, HOPX, HOXA9, HOXB9, HP, HRAS, HRC, HSF1, HSP90B1, HSPA5, HSPB1, ID1, ID2, ID3, IDH1, IFIT2, IFITM1, IFNG, IGF1, IGFBP1, IGFBP3, IKBKB, IKBKE, IL10, IL12A, IL13, IL13RA1, IL13RA2, IL17A, IL17RA, IL17RB, IL18, IL19, IL1A, IL2, IL22, IL23A, IL24, IL2RG, IL33R, IL34, IL6, IL7, IL7R, ING1, ING5, INHBA, INHBC, INPP4B, INS, IRS1, IRS2, ITGB3BP, ITGB8, ITIH1, ITIH3, IVNS1ABP, JAG1, JAK1, JAK2, JAM3, JDP2, JUN, JUP, KARS1, KAT5, KCNH1, KDM4C, KDM5A, KEAP1, KIF14, KIF3C, KITLG, KLF4, KLF5, KMT5A, KRAS, KRT14, KRT34, KRT7, LAMC2, LAMP3, LAMTOR1, LARGE2, LARP7, LASP1, LATS2, LCP1, LDHA, LEF1, LGALS2, LGALS3BP, LGALS8, LGI1, LGI4, LHCGR, LIF, LIFR, LIMA1, LIMK2, LIMS1, LIPH, LMCD1, LMNA, LOX, LOXL2, LPAR1, LPAR2, LRRFIP1, LTBP1, LYN, LYPD3, LYVE1, LZTS1, MACC1, MACROD1, MAEL, MAF, MAGED1, MAML1, MAP2K4, MAP2K7, MAP3K1, MAP3K11, MAP3K7, MAP7D3, MAPK1, MAPK12, MAPK13, MAPK14, MAPK3, MAPK7, MAPK8, MAPK9, MAPKAP1, MARK2, MBD2, MBNL1, MCF2, MCL1, MCTS1, MDM2, MED19, MED23, MFAP3L, MGAT5, MIA3, MICA, MIF, MITF, MKI67, MLF2, MLH1, MMP1, MMP10, MMP13, MMP14, MMP15, MMP16, MMP2, MMP21, MMP26, MMP3, MMP7, MMP8, MMS19, MOB1A, MPP3, MRC2, MRPL44, MSH2, MSR1, MSRA, MTA1, MTA2, MTA3, MTAP, MTBP, MTNR1A, MTOR, MUC13, MUC4, MUC6, MX1, MYB, MYD88, MYH9, MYO10, MYO1B, MYO5A, MYO9B, MYOD1, NAMPT, NANOG, NCOA2, NCOA3, NCOA4, NCOR2, NDRG1, NDRG2, NDUFA13, NEDD4, NF2, NFE2L2, NFIB, NFKB1, NFKB2, NGFR, NKX2-1, NKX3-1, NME1, NME2, NOS2, NOTCH1, NR1H4, NR2C2, NR2F2, NR4A1, NR4A2, NRAS, NTN1, NTRK2, NTRK3, NUCB2, NUCKS1, NUCLEOLIN, NUPR1, OCIAD1, OCLN, OGT, OPCML, OPRM1, OTUB1, P4HA2, PAK1, PALLD, PAQR3, PARD3, PARK7, PARVA, PARVB, PAX3, PAX4, PAX8, PBX3, PCBP1, PCDH10, PCNA, PCSK9, PDCD1, PDCD6IP, PDGFB, PDGFRA, PDIA3, PDLIM1, PDLIM7, PEBP4, PECAM1, PELP1, PGR, PIAS1, PIEZO1, PIGR, PIK3CA, PIK3R1, PIK3R2, PIM1, PINX1, PITPNM1, PIWIL4, PKM, PKP3, PLAU, PLAUR, PLCE1, PLD1, PLG, PLK1, PLK4, PLXND1, PMEL, PODXL, POSTN, POU5F1, PPA1, PPARD, PPARG, PPIA, PPIAL4E, PPM1D, PPP2CA, PRDM2, PREX1, PREX2, PRKAA1, PRKCA, PRKCG, PRKCI, PRKCZ, PRKD1, PRKD3, PRKDC, PRLR, PRMT1, PRNP, PROX1, PSAP, PSCA, PSMD10, PSME2, PSME3, PTAFR, PTCH1, PTEN, PTGS2, PTH1R, PTHLH, PTK2, PTK2B, PTK6, PTP4A1, PTP4A2, PTP4A3, PTPN1, PTPN11, PTPN13, PTPN2, PTPN3, PTPRD, PXN, RAB1A, RABEP1, RABGEF1, RAC1, RAC3, RACGAP1, RACK1, RAD51, RAF1, RALB, RAP1A, RAP1B, RASA1, RASSF5, RB1, RBBP8, RBM5, RDX, RECK, RECQL, REG4, RELA, RERG, RET, RGS2, RGS5, RHOA, RHOB, RHOC, RICTOR, RIOK3, RLN1, RLN2, RNASE1, RNF111, RNF180, RNF41, ROCK1, ROCK2, RPS27, RPSA, RRAS2, RRM1, RSF1, RTKN, RTRAF, RUNX2, RUNX3, S100A11, S100A14, S100A2, S100A4, S100A7, S100A8, S100A9, S100B, S100P, SCGB2A1, SCGB2A2, SCGN, SCN1B, SCRN1, SDHB, SELE, SELP, SEMA3F, SEMA5A, SENP1, SERPINA5, SERPINB3, SERPINB4, SERPINB5, SERPINE1, SERPINF1, SET, SETD2, SETDB1, SFRP1, SFRP2, SHC1, SIAH1, SIRT6, SIRT7, SLPI, SMAD1, SMAD2, SMAD4, SMAD7, SMARCA4, SMARCB1, SMARCC1, SMARCE1, SMO, SMPD3, SMURF1, SMYD3, SNAI2, SND1, SOD3, SOX2, SOX9, SP1, SP3, SPHK1, SPINK1, SPINT1, SPOCK1, SPP1, SPRR2B, SRA1, SRC, SRGN, SRR, SS18, SSR4, SSTR4, SSX2IP, ST14, ST8SIA1, STARD13, STAT1, STAT3, STC1, STMN1, STOML2, STUB1, STX6, SULF2, SUV39H1, SUZ12, SYK, SYTL2, TAC1, TACR1, TBK1, TBL1XR1, TBX3, TCF7L2, TES, TET1, TET2, TFAP4, TFCP2, TFF2, TG, TGFA, TGFB1, TGFBR1, TGFBR2, TGFBR3, TGM2, THRB, THY1, TIAM1, TJP1, TLR3, TLR4, TLR9, TMEM100, TMEM207, TMEM88, TMPRSS4, TMSB15A, TNC, TNF, TNFAIP2, TNFAIP8, TNFRSF10B, TNFRSF11B, TNFRSF1A, TNFRSF6B, TNFSF11, TNFSF12, TNN, TNS1, TOP2A, TP53, TP73, TPM1, TPM2, TPM3, TPP1, TPST1, TPX2, TRAF6, TRIM25, TRIM28, TRIM29, TRIM33, TRIP10, TRIT1, TRPS1, TRPV6, TSPAN12, TSPAN7, TUBB4B, TUSC3, TXN, TXNDC12, TYK2, TYMS, TYR, UBA2, UBD, UBE2C, UBE2I, UBE2N, UBE2V1, UCHL1, UGT2B15, ULK1, UMPS, UNC5B, USP22, USP28, UTRN, VCAN, VCP, VDR, VEGFA, VEGFC, VIM, VMP1, VSNL1, VTCN1, VWCE, WASF1, WASF3, WIF1, WLS, WNT7B, WRAP53, WSB1, WT1, WWOX, WWTR1, XRCC1, XRCC2, XRCC5, YAP1, YBX1, YES1, YWHAZ, ZBTB20, ZBTB33, ZBTB7A, ZDHHC2, ZEB1, ZEB2, ZFHX3, ZNF217, ZNF350, ZNF382, ZNF592
